Source: Rummagene, which extracts columns of genes from supplementary tables. Genes are given as human symbols even where the study used another organism, and not in the table's order.

Genes (7): ALB, TAT, GAPDH, SERPINA1, AFP, KRT18, KRT7
Column: 12860_2025_Article_534.nxml-Table_2-Primer

Paper: PMC11874389
